Paper: PMC7392728
Source: Rummagene, which extracts columns of genes from supplementary tables. Genes are given as human symbols even where the study used another organism, and not in the table's order.

Column: 40709_2020_124_MOESM7_ESM.xlsx-Sheet1-Unnamed_1; 40709_2020_Article_124.nxml--Gene; 40709_2020_Article_124.nxml--gene_name
Caption: by real-time PCR and RNA-Seq were subjected with Pearson correlation analysis in Additional file **7**  Additional file 7. Expression levels of the seven selected genes in each samples detected by real-time PCR and its correlation with RNA-seq
Genes (7): CD14 ICAM1 MSR1 MYD88 NFKB1 OLR1 TLR4

Column: 40709_2020_124_MOESM6_ESM.xlsx-Table_2-Unnamed_2
Caption: correlation analysis were performed on all of detected genes in Tg sheep (Additional file **6**)  Additional file 6. Pearson correlation analysis of gene expression
Genes (83): ACP6 AIF1 AK3 AKNA ALDH1A1 AMIGO2 AMZ2 ANKH AOAH ATP11A ATP2C1 AVPI1 BAG3 BCL2L15 BCL9 CAPN5 CCDC102A CD14 CD3D CDH20 CRYL1 CST3 DGKA EMILIN2 EMP1 EMP2 EXOC3L2 GALK1 GATM GNLY GRN GSTA4 HDAC7 HK3 HSPA1L IGSF8 IL20RA ITGAM ITK KLF4 LAT LRATD2 LYRM7 MALT1 MKRN2 MRPS11 NSUN5 NT5C OBSL1 PACS1 PDXK PLEKHA7 PON2 PPP1R16B PPT1 PYCARD RAB37 RIPOR2 RUFY4 SCAMP5 SHTN1 SIGIRR SIRAL2 SLC13A4 SLC20A1 SLC25A17 SLC45A3 SLFN14 SNCA STAG3 SYTL3 TBXA2R TGFBI TIMP3 TLR4 TLR8 TMC6 TNFRSF25 TREM1 TRIM58 TUBA4A TUBB1 ZDHHC21
